Paper: PMC6870463
Source: Rummagene, which extracts columns of genes from supplementary tables. Genes are given as human symbols even where the study used another organism, and not in the table's order.

Column: Table_4.xlsx-Overlaps-Analysis_based_on_Max_20_and_Min_1
Genes (89): ACKR3 ADORA2B AGTR1 ALDH1A3 ALDH1L2 BMP8B C1QTNF12 C7 CCL20 CDH3 CDO1 CHADL CHMP4C CHRDL1 CLEC5A CMBL COL24A1 DAAM2 DGAT2 DIO2 EGFL6 EMID1 ENC1 FIBIN FLT1 GALNT14 GNAO1 GRIN3A GSC HAS2 HDGFL3 HUNK IFITM5 IL13RA2 IL1B IRX6 KANK1 KCNE2 KIF25 LAMA4 LCAT LYZ MATN4 MEF2B MMP1 MMP23B NCAM1 NHSL2 NRN1 OASL OSTN P2RY4 PALM2AKAP2 PDE6H PHEX PI16 PLA2G10 PLIN1 PLPPR1 PMP2 PPP1R14C PPP1R3C PTPN14 RFLNA RSPO4 SCEL SDC3 SH2D1B SH2D4A SLC22A16 SLC25A21 SLC60A1 SLC6A13 SLC6A2 SLC7A1 SNCA SOX4 SOX8 SSTR2 STON1 TMEM200A TMEM255B TMEM9 TRPV4 VIT WFIKKN2 WNK4 ZDHHC2 ZNF385B

Column: Table_4.xlsx-Overlaps-Unnamed_1
Genes (229): ACAN ADIPOQ AFAP1 ALDOB ANGPT1 ANGPTL1 ANGPTL4 ANKRD1 ANO6 ANTXRL APCDD1L APOBEC4 ARSI ASPN ATP10A BAALC BATF3 BDKRB1 BLK BMP4 BMP6 C6orf58 CBY2 CCK CCN4 CD72 CDC42EP1 CDH11 CDK14 CEMIP CERS4 CHAD CLEC3A CNMD COBLL1 COCH COL10A1 COL11A1 COL15A1 COL22A1 COL4A1 COL4A2 COL8A2 COL9A1 COL9A2 COL9A3 COMP CPLX1 CSF3 CSPG4 CST7 CXCL12 CXXC5 CYTL1 DACT1 DDAH1 DKK3 DLC1 DLX5 DPYSL3 DSE DYNLRB2 ECM2 ECRG4 EFNA5 ENPP3 EPAS1 EPHA3 EPYC EVA1B EVA1C EYA2 F2RL1 FAM110B FAM180A FBLN2 FEZ1 FGFR1 FGFR3 FGFRL1 FGL1 FHL5 FNDC5 FRZB FST FZD9 GCHFR GEM GFPT2 GJC2 GPC1 GPC2 GPX8 GREM1 GUCY1A2 GULP1 HAPLN1 HNRNPK HOXA7 HSPB7 HSPG2 HTR1E IBSP IL17REL IL4 ITGA11 ITGA4 JPH3 KANK4 LAMP5 LIPG LMCD1 LMO7 LOXL3 LPAR4 LRAT LRRC17 LUM MAFF MAT1A MATN1 MDFI MFAP2 MFAP5 MIPOL1 MMP13 MOXD1 MSMB MYH15 MYL12A MYLK NCS1 NEO1 NFATC1 NGEF NGFR NPY NQO1 OLFM3 OLFML2B OLFML3 OSCP1 OSMR P3H2 P3H3 P3H4 PALLD PANX3 PAPSS2 PAWR PCOLCE2 PCP4 PDGFD PDGFRA PDGFRB PDGFRL PGF PHLDB2 PKIA PLET1 PLPP2 PLXDC2 PPP1R17 PRELP PROK2 PRRX1 PRRX2 PSCA PTGES PTH1R PTN PXDN RBP4 RFLNB RGCC RHOJ RNF122 S100A8 SEMA3A SEMA3D SERPINF2 SGCD SHISAL1 SIX2 SLC13A5 SLC1A6 SLC38A3 SLC39A8 SLC5A7 SLC7A11 SMIM5 SMPD3 SNAI2 SNORC SOD3 SOX9 SPON2 SPRY3 SRPX SSPN STARD13 STEAP2 SUSD5 TFPI2 TGM2 THBD TM4SF18 TMEM170B TMEM268 TMEM45A TMEM47 TMEM61 TNFRSF11B TNFRSF6B TNFSF4 TSKU TSPAN7 TVP23B TWIST1 UGT8 UNC5B VASN VAV2 VEGFC VGLL3 WNT5B ZCCHC24 ZNF423 ZNF469

Column: Table_4.xlsx-Overlaps-Unnamed_2
Genes (262): ABTB2 ADAMDEC1 ADAMTS2 ADGB ADRA1B ADTRP AKAP19 AKR1D1 AMOTL2 ARMC9 AURKA B3GNT5 BEST4 BGLAP BMERB1 BMPER C15orf62 C17orf67 C1QL1 C1R C1S C1orf21 CA9 CALD1 CAP2 CAV1 CAV2 CAVIN1 CBY1 CCDC80 CCL19 CCN1 CCN2 CCR7 CD200R1L CD79B CD9 CDC42BPA CDCA7L CERCAM CFHR2 CHAC1 CHGA CHST11 CLIP2 CLMP CMPK2 CNN1 COL12A1 COL1A1 COL1A2 COL5A1 COL5A2 COL6A1 COL6A2 COL6A3 CPN2 CREB3L1 CRTAP CSGALNACT1 CSRP2 CTHRC1 CX3CL1 CXCL14 CYP27C1 CYSLTR2 DAB2 DCBLD2 DENND5B DEPTOR DHCR24 DHRS3 DNASE1L3 DUSP15 EDN1 EDNRA EFEMP1 EHBP1 ENDOD1 EPS8 ETV4 FAM20C FAM43A FAT1 FBLN1 FBN1 FBP2 FBXL2 FGF10 FGFR2 FILIP1L FKBP10 FKBP5 FSCN1 FSTL3 FZD1 GADD45G GASK1B GGT1 GGT5 GJA1 GLIPR1 GLT1D1 GNAS GOLM1 GPC4 GPR132 GPX7 HELZ2 HGF HMGA2 HPGD HSPA12B HSPB1 HTRA3 ID4 IDI1 IFNG IFNK IGF2 IGFBP2 IGFBP4 IL34 IL6 IRF6 IRF9 ITPR3 IYD JAM3 KCNJ5 KCNK17 KCTD3 KDELR3 KIF23 KIRREL1 LOX LOXL1 LOXL2 LPAR5 LTBP1 LTBP2 MDK MKX MLKL MMP2 MRC2 MST1 MTHFD1L MTURN MYO10 MYO1B NCKAP1 NEDD9 NEURL1B NIBAN1 NINJ2 NLRC5 NOG NR2F2 NRP1 NT5E OSR1 P2RX7 PADI3 PALD1 PAQR7 PBK PDGFA PDGFC PDLIM1 PDLIM4 PDPN PHGDH PHLDA2 PI15 PLA2G4B PLK2 POSTN PPP2R2C PRKG1 PRKG2 PRSS35 PTX3 PVALB PXYLP1 RACGAP1 RAI14 REM1 RERG RND3 RNF144A ROPN1L RRM2 RSAD2 RSPH1 RSPO3 SAMD11 SAMD9L SBSPON SCD5 SCHIP1 SCRN1 SEC24D SELENOM SELP SEMA3C SERPINB1 SERPINB10 SERPINB2 SERPINF1 SERTAD4 SERTM1 SESN3 SH3PXD2A SLC12A2 SLC13A3 SLC1A2 SLC38A4 SLC9A2 SLCO2B1 SLCO4C1 SLURP1 SMKR1 SPON1 SPRY1 ST3GAL1 ST3GAL5 ST6GALNAC2 STC2 SYTL2 TAAR1 TAFA5 TAGLN TCIM TEAD1 TFPI THBS1 THBS2 THEMIS2 THRB THY1 TJP1 TLE3 TLR7 TNC TNFAIP2 TNFAIP6 TNFRSF18 TNFRSF25 TNFSF10 TNFSF13B TNIP3 TOMM70 TOP2A TTC8 TUBB1 UMODL1 UPP1 UST VAT1L VCAN ZPLD1

Column: fgene-10-01032.nxml--Gene
Genes (10): ARHGAP45 CD69 HHLA2 IL12B IL18RAP IRF1 TAPBPL TGFB1 TNFRSF10B TNFSF10

Column: Table_6.xlsx-IRF_SNPs-geneID
Genes (6): IRF1 IRF2 IRF6 IRF7 IRF8 IRF9

Column: Table_1.xlsx-Z_chromosome-GENOTYPE
Genes (396): ABCA1 ABHD17B ACAA2 ACER2 ACO1 ADAMTS19 AGGF1 AGTPBP1 AK3 AK6 ALDH1A1 ALDH7A1 ALDOB AMACR ANKRA2 ANXA1 AP3B1 AP3S1 APC APTX AQP3 ARB2A ARHGEF28 ARHGEF39 ARK2C ARL15 ARRDC3 ARSB ARSK ATG10 ATG12 AUH B4GALT1 BRD10 BRIX1 BTF3 C18orf32 C6 C7 C9orf72 C9orf85 CAAP1 CARNMT1 CAST CCDC112 CCDC125 CCDC171 CCL19 CCNH CD180 CD274 CDC14B CDC37L1 CDK7 CDO1 CENPK CEP120 CEP78 CERT1 CETN3 CLTA CNTFR COMMD10 CTIF CWC27 DAB2 DAPK1 DCAF10 DCAF12 DCP2 DCTN3 DENND4C DEPDC1B DHX29 DIMT1 DMGDH DMXL1 DNAJA1 DNAJB5 DNAJC21 DTWD2 DYM ECPAS EDIL3 EFNA5 EGFLAM ELL2 ELOVL7 ELP1 EMB ENC1 ENTREP1 EPG5 ERAP1 ERBIN ERCC8 ERMP1 ESM1 F2R F2RL1 F2RL2 FAM174A FAM219A FAM81B FANCC FBN2 FBP1 FBXL17 FBXO4 FECH FEM1C FER FGF10 FKTN FNTA FOCAD FREM1 FRMD3 FSD1L FXN FYB1 GADD45G GAK GALT GBA2 GCNT1 GCNT4 GDA GDNF GFM2 GIN1 GKAP1 GLDC GLRX GNAQ GNE GOLM1 GPBP1 GPX8 GRAMD2B GRHPR GRIN3A GRP GZMA HABP4 HACD4 HAUS1 HAUS6 HDHD2 HEXB HINT2 HMGCR HOMER1 HOOK3 HSD17B4 HSDL2 IDNK IDUA IFT74 IL11RA IL31RA IL6ST IL7R INIP IPO11 ISCA1 ISOC1 ITGA1 ITGA2 JAK2 JMY KANK1 KCNV2 KDM4C KGD4 KIAA1328 KIF24 KIF2A KLF4 KLF9 LHFPL2 LIFR LIPG LIX1 LMAN1 LMBRD2 LMNB1 LNPEP LOX LPAR1 LPL LYRM7 LYSMD3 MACIR MALT1 MAMDC2 MAN2A1 MAP3K1 MARCHF3 MARVELD2 MAST4 MBLAC2 MCC MCTP1 MED18 MEF2C MEGF10 MELK MLLT3 MOB3B MOCS2 MPDZ MRPL17 MRPL50 MRPS27 MSH3 MTMR12 MTREX MTX3 NAA35 NADK2 NANS NARS1 NCBP1 NDUFAF2 NDUFS4 NFIB NFIL3 NLN NMRK1 NNT NR2F1 NSA2 NUDT12 NUDT2 NUP155 NXNL2 OSMR OSTF1 PAIP1 PAM PCGF3 PDCD1LG2 PDE4D PELO PGAP4 PGGT1B PGM5 PHAX PIAS2 PIGG PIK3C3 PIP5K1B PLAA PLIN2 PLK2 PLPP1 POFUT3 POLK POLR1E POLR3G PPIC PPIP5K2 PPWD1 PRKAA1 PRR16 PRRC1 PSAT1 PSD3 PSIP1 PSTPIP2 PTBP3 PTCD2 PTCH1 PTGER4 PTGR1 PTPRD PUM3 QNG1 RAD1 RAD17 RAD23B RAI14 RCL1 REEP5 RFESD RFX3 RGMB RGP1 RGS7BP RIC1 RICTOR RIOK2 RMI1 RNF170 RNF20 RNF38 ROR2 RPP25L RPS23 RPS6 RUSC2 SAXO1 SCAMP1 SEC11C SECISBP2 SELENOP SEMA4D SEMA6A SERINC5 SGTB SH3GL2 SIGMAR1 SKIC3 SKP2 SLC12A2 SLC25A46 SLC27A6 SLC30A5 SLC38A9 SLC44A1 SLC46A2 SLC49A3 SMAD2 SMARCA2 SMC2 SMC5 SMU1 SNCAIP SNX18 SNX2 SNX24 SNX30 SPTLC1 SREK1IP1 SRFBP1 SSBP2 ST8SIA4 STARD4 SUSD1 SVEP1 SYK TARS1 TBC1D2 TBCA TDRD7 TEK TENT2 TESK1 THAP1 THBS4 TJP2 TLE1 TLN1 TMEM161B TMEM167A TMEM171 TMEM175 TMEM267 TMEM38B TNFAIP8 TNPO1 TOPORS TPGS2 TPM2 TRAPPC13 TRIM14 TRIM23 TRIM36 TSTD2 TTC33 TTC39B TUT7 TXNL1 UBAP1 UGCG UHRF2 UTP15 VCAN VLDLR VPS13A WDR36 WDR41 WDR7 WDR70 XPA XRCC4 ZBTB5 ZCCHC9 ZDHHC21 ZFAND5 ZFYVE16 ZNF366 ZNF367 ZNF462 ZNF608

Column: Table_3.xlsx-Z_chromosome_Genes-Unnamed_0
Genes (337): ABCA1 ABHD17B ACAA2 ACO1 AGGF1 AGTPBP1 AK3 AK6 ALDH7A1 ALDOB AMACR ANKDD1B ANKRA2 ANXA1 AP3B1 AP3S1 APC APTX ARB2A ARHGEF28 ARHGEF39 ARL15 ARRDC3 ARSB ARSK ATG12 ATP5ME AUH B4GALT1 BRIX1 BTF3 C18orf32 C7 C9orf72 C9orf85 CA9 CAAP1 CARNMT1 CAST CCDC125 CCL19 CCNH CD180 CD274 CDC14B CDC37L1 CDC42SE2 CDK7 CDKN2A CDO1 CENPK CEP120 CERT1 CETN3 CKS2 CLTA COMMD10 CORO2A COX7C CPLX1 CTIF CWC27 DAB2 DAPK1 DCAF10 DCAF12 DCP2 DCTN3 DENND4C DHX29 DIMT1 DMXL1 DNAJA1 DNAJB5 DNAJC21 DYM ECPAS EFNA5 EGFLAM ELL2 ELOVL7 ELP1 ENC1 ENTREP1 EPG5 ERAP1 ERBIN ERCC8 ERMP1 F2R F2RL1 F2RL2 FAM174A FAM219A FANCC FBP1 FBP2 FBXL17 FECH FEM1C FER FGF10 FKTN FNTA FOCAD FST FXN FYB1 GADD45G GAK GALT GBA2 GCNT4 GDA GFM2 GKAP1 GLRX GNAQ GNE GNG10 GOLM1 GPBP1 GPX8 GRAMD2B GRIN3A HABP4 HACD4 HAUS1 HAUS6 HDHD2 HEXB HINT2 HMGCR HNRNPK HOOK3 HSD17B4 HSDL2 IDNK IDUA IFT74 IL31RA IL6ST INIP IPO11 ISCA1 ISOC1 ITGA1 JAK2 KANK1 KDM4C KGD4 KIAA1328 KIF2A KLF4 KLF9 LHFPL2 LIFR LIPG LMAN1 LMBRD2 LMNB1 LNPEP LOX LPAR1 LPL LYRM7 LYSMD3 MAMDC2 MAN2A1 MAP3K1 MCC MED18 MEF2C MELK MOCS2 MPDZ MRPL17 MRPL50 MRPS27 MTMR12 MTREX MTX3 NAA35 NADK2 NANS NARS1 NCBP1 NDUFAF2 NDUFS4 NFIL3 NLN NMRK1 NNT NPR3 NSA2 NUDT12 NUDT2 NUP155 OSMR OSTF1 PAIP1 PALM2AKAP2 PAM PCGF3 PCSK1 PDCD1LG2 PDE4D PDE6B PELO PGAP4 PGGT1B PHAX PIAS2 PIGG PIK3C3 PIP5K1B PLAA PLIN2 PLK2 PLPP1 PLPPR1 PMAIP1 POFUT3 POLK POLR1E PPIC PPWD1 PRKAA1 PRRC1 PSAT1 PSD3 PSIP1 PSTPIP2 PTBP3 PTCD2 PTGR1 QNG1 RAD1 RAD17 RAD23B RAI14 RCL1 REEP5 RGP1 RGS7BP RIC1 RICTOR RIOK2 RNF170 RNF20 RNF38 RPL37 RPP25L RPS23 RPS6 SCAMP1 SEC11C SECISBP2 SELENOP SERINC5 SGTB SIGMAR1 SKIC3 SKP2 SLC12A2 SLC25A46 SLC27A6 SLC30A5 SLC38A9 SLC44A1 SLC46A2 SLC49A3 SMAD2 SMARCA2 SMC2 SMC5 SMIM15 SMU1 SNX18 SNX2 SNX24 SNX30 SPTLC1 SREK1IP1 SRFBP1 ST8SIA4 ST8SIA5 STARD4 SUSD1 SVEP1 SYK TAL2 TARS1 TBC1D2 TBCA TDRD7 TENT2 TESK1 THAP1 TJP2 TLN1 TMEM161B TMEM167A TMEM171 TMEM175 TMEM267 TMEM38B TNFAIP8 TNPO1 TOPORS TPGS2 TPM2 TRAPPC13 TSTD2 TTC33 TTC39B TUT7 TXNL1 UBAP1 UGCG UHRF2 UTP15 VCAN VLDLR VPS13A WDR36 WDR41 WDR7 WDR70 XPA XRCC4 ZBTB5 ZCCHC9 ZDHHC21 ZFAND5 ZFYVE16 ZNF367

Column: Table_7.xlsx-Family_H_No_LPS-Untreated_BMDMs
Genes (812): A2ML1 A4GALT ABAT ABCA1 ABCG2 ABLIM1 ABTB2 ABTB3 ACACB ACAN ACBD5 ACKR3 ACOD1 ADAM12 ADAMDEC1 ADAMTS1 ADAMTS14 ADAMTS6 ADAMTSL3 ADCY2 ADGRG1 ADO ADRA1B ADRA2A ADTRP AGBL4 AGTR1 AHR AIFM2 AK5 AKAP19 AKR1D1 ALAD ALDH18A1 ALDH1L2 ALDH3B1 ALDH9A1 ALDOB ALKAL2 ANGPT1 ANGPTL4 ANKRD2 ANKRD39 ANKRD44 ANPEP ANXA8 AOX1 APELA ARHGAP15 ARHGAP20 ARHGDIG ARHGEF33 ARHGEF37 ARHGEF4 ARHGEF9 ARL14 ARMC9 ARSI ASAP3 ASB9 ASPN ASXL3 ATP10A ATP2B2 ATP6V0A4 ATP9A ATRNL1 AVPR2 B3GLCT B3GNT5 B3GNT7 B4GALNT3 BAALC BATF3 BBOX1 BCAN BCL11A BEAN1 BMF BMP4 BMP6 BMP8B BMPER BOC BPI BRICD5 BTBD19 BTC C11orf52 C11orf96 C12orf75 C14orf180 C17orf67 C17orf75 C1QTNF3 C1QTNF6 C1QTNF8 C1R C1S C22orf39 C2orf66 C3 C3AR1 C6orf58 C7 CA12 CA14 CAB39L CACNA2D1 CACNA2D2 CACNG7 CADPS CALCA CALN1 CAMK1D CAMKK1 CAPN5 CAPN6 CBX7 CCBE1 CCK CCL20 CCL5 CCN5 CD109 CD180 CD200R1L CD28 CD72 CD83 CD9 CDH1 CDH19 CDH3 CDH7 CDK15 CDKN2A CDO1 CEMIP CENPV CEP85 CERCAM CFAP58 CGREF1 CHAC1 CHAD CHADL CHGA CHL1 CHLSN CHMP4C CHODL CHRDL2 CHRNB2 CHST2 CHSY3 CLEC3A CLEC5A CLRN3 CMPK2 CMTM3 CNMD CNTN4 COBLL1 COCH COL10A1 COL11A1 COL13A1 COL15A1 COL22A1 COL24A1 COL27A1 COL8A1 COL9A1 COL9A2 COL9A3 COMP COXFA4L3 CPAMD8 CPLX2 CPM CPQ CRACD CREB1 CREG2 CRISPLD1 CRISPLD2 CRYBA1 CSF3 CSGALNACT1 CST7 CTNNA2 CTNNBIP1 CTNND2 CX3CR1 CXCL8 CXCR4 CYBRD1 CYFIP2 CYP1B1 CYP26B1 CYP27A1 CYP27C1 CYP4V2 CYSLTR2 CYTL1 DAPP1 DCBLD2 DDIT3 DDIT4 DDO DDX52 DENND11 DENND2A DENND2D DENND5B DGAT2 DHDH DHRS3 DISP3 DMD DOCK3 DOK7 DPEP1 DPP10 DRC8 DUSP1 DUSP15 DYNLRB2 ECM1 EFCAB10 EGFL6 EGFLAM EGR1 EGR2 EMB EMID1 ENC1 ENPEP ENPP1 ENPP3 ENTREP1 EOGT EPB41L5 EPDR1 EPGN EPHA3 EPHX1 EPSTI1 EPYC ESR1 ETHE1 EVA1C EXTL1 F13A1 FAAH FABP4 FABP5 FADS1 FAM110A FAM110B FAM110D FAM167A FAM20A FAM237A FAM81A FBLIM1 FBP1 FBXL2 FCHO1 FEZ1 FGD4 FGF10 FGFBP2 FGFRL1 FGL1 FHL5 FKBP1A FLI1 FNDC5 FOS FOSL2 FRAS1 FRZB FST FZD9 G0S2 GABRA4 GAL3ST1 GALNT14 GALNT18 GCH1 GCHFR GCOM1 GFPT2 GHRL GJA1 GJB1 GJC2 GLI2 GLI3 GLT1D1 GLUL GM2A GNG4 GPC4 GPER1 GPR141 GPR18 GPR183 GPR27 GPR34 GPT2 GPX4 GREM1 GRID2 GRIN3A GRIP2 GSC GYG2 H4C4 HAL HAND2 HAPLN1 HAPLN3 HAS2 HAVCR1 HCN1 HDHD5 HECW2 HEY1 HGF HLF HMCES HMGN1 HOXD8 HOXD9 HPGD HPGDS HPS5 HS3ST1 HS3ST5 HS6ST2 HSPB8 HSPG2 HTR1D HTR1E HTR2B HTR7 HUNK IBSP ICOSLG ID4 IFIT5 IFTAP IGFBP2 IGFBP7 IGSF11 IGSF6 IHH IL13RA2 IL17D IL17REL IL18BP IL18R1 IL1B IL4 IL6 IL6R IMPA2 INPP5D IPCEF1 IRF1 IRX3 IRX5 IRX6 ITGA4 ITGA7 ITIH5 ITIH6 ITM2C JAG1 JAM3 JPH1 JPH3 KALRN KANK1 KCNA3 KCNE2 KCNG2 KCNK12 KCNK13 KCNK2 KCNK5 KCNMB1 KIAA0408 KIAA0513 KIAA1755 KIF25 KLHL14 KSR1 KYNU LAMA4 LAMA5 LAMP5 LAMTOR5 LANCL3 LCAT LDHD LGALS2 LGI2 LHFPL5 LIF LIFR LIMCH1 LIMD2 LIN7A LINGO1 LIPG LMNA LOXL2 LOXL3 LPAR4 LPAR5 LRAT LRP11 LRRC17 LRRTM2 LTBP1 LTBP2 LTK LUM LY86 LY96 LYZ LZTFL1 MACROH2A2 MAMDC2 MAP10 MAP3K21 MAP3K5 MAPKAPK3 MARCKSL1 MAT1A MATCAP1 MATN1 MBOAT2 MCTP1 MDFI MEF2B MEOX2 MEP1A METTL27 MFAP3L MGP MGST1 MID1 MINPP1 MLKL MLPH MLXIPL MMD2 MME MMEL1 MMP7 MMP9 MMRN2 MOB3B MPC1 MPEG1 MPP7 MPZL2 MRPL43 MSMB MTHFS MYL1 MYL12A MYO5A MYO7A NAV3 NCF4 NDUFAF8 NELL1 NEXN NGEF NHERF2 NIPAL1 NLGN3 NME5 NMRAL1 NOS2 NOX3 NOXA1 NOXO1 NPAS2 NPR3 NPY2R NQO1 NR4A3 NRARP NRCAM NRIP3 NRN1 NSMF NUGGC NUP35 NXNL1 OASL ODF2L OLFML3 OMD OPA3 OPRL1 OSGIN1 OSR1 OSTN OTOS OTULINL P2RY8 PACC1 PACS1 PADI3 PAG1 PALM PALM2AKAP2 PAMR1 PAPSS2 PARVG PAX6 PCOLCE2 PCP4 PCSK1 PCTP PDE4DIP PDE6H PDGFA PDGFD PDPN PDZD2 PELI2 PHACTR1 PHGDH PI16 PIEZO2 PINLYP PJVK PKDCC PKIB PLA1A PLA2G10 PLA2G4B PLCB2 PLEKHO1 PLIN1 PLPPR1 PLPPR5 PLSCR1 PLTP PLVAP PLXNB1 PMP2 POSTN POU4F1 PPDPFL PPP1R14C PPP1R16B PPP1R17 PPP1R27 PPP1R3B PPP1R3G PRCP PRDM10 PRICKLE1 PRIMA1 PRKCA PRKG2 PRLH PRMT8 PRODH PROK2 PRR16 PRRX1 PRXL2A PSD3 PSPH PTGER3 PTGER4 PTGFR PTPN5 PTPN6 PTPRK PTPRM PXDN PXYLP1 RALGPS1 RALY RARRES2 RASD2 RASL11B RBP4 REEP6 RELN RELT RERG RFLNA RFTN2 RGCC RGS18 RHBDF1 RHOU RHPN1 RNF144A RNF19B RNF2 RPS6KA1 RSPO3 RSPO4 RUBCNL S100A8 S100B SAMD9L SAPCD2 SBSPON SCARF1 SCD5 SCG3 SCG5 SDC4 SDK2 SDSL SEC14L5 SELENOH SELENOP SEMA3A SEMA3B SEMA4D SEMA5B SEMA6D SEMA7A SERINC2 SERPINF2 SERPINI1 SESN1 SESN3 SGCA SGCG SGO2 SH2D1B SH2D4A SH3BGRL2 SH3RF2 SH3YL1 SHISA2 SHISA9 SHPK SHROOM3 SIGLEC15 SIPA1L2 SIX2 SKA1 SLA SLC10A4 SLC12A2 SLC12A5 SLC13A5 SLC16A9 SLC1A1 SLC1A2 SLC1A6 SLC22A16 SLC22A2 SLC25A4 SLC27A6 SLC38A3 SLC39A14 SLC39A8 SLC40A1 SLC47A1 SLC60A1 SLC6A13 SLC6A2 SLC7A1 SLC7A11 SLCO4C1 SLIT2 SLN SMG8 SMIM5 SMOC2 SMOX SMYD1 SNCA SNCB SNORC SNX10 SNX20 SOBP SOCS3 SOD3 SORBS2 SORCS1 SOX5 SOX6 SOX8 SOX9 SPA17 SPATA4 SPDEF SPDL1 SPINK2 SPNS3 SPON2 SPRY1 SPRY2 SRC SRSF2 SSBP2 SSH2 SSTR2 ST14 ST3GAL1 ST3GAL5 STARD13 STC2 STEAP2 STEAP4 STK32C STON1 STRBP STX11 SUSD1 SUSD5 SVOPL SYK SYT10 SYT8 TAF4B TAFA2 TAL2 TBC1D8 TBC1D9 TBX3 TCIM TENT5D TFPI2 TGM2 TGM4 THBD THBS1 THBS2 THSD4 THSD7A TINAGL1 TIPE1 TIPE3 TLR7 TM9SF3 TMEM139 TMEM233 TMEM237 TMEM273 TMEM37 TMEM45A TMEM47 TMEM61 TMEM74 TMEM9 TMPO TNFAIP6 TNFRSF11B TNFRSF14 TNFRSF19 TNFRSF1B TNFSF15 TNNT3 TOR1B TP53TG5 TPPP TRAM1 TRANK1 TRIM36 TRPM1 TRPV4 TSNAX TSPAN15 TSPAN32 TTYH3 TUBB1 TUSC3 UACA UGP2 VAT1L VNN1 VSIG4 VSIR VSNL1 WDFY2 WFIKKN2 WHR1 WNK4 WNT16 WNT4 WNT5B XKR6 YPEL1 ZBTB16 ZC3H12D ZDHHC2 ZNF385B ZNF488 ZNF692 ZPLD1

Column: Table_7.xlsx-Family_H_LPS-LPS_treatment_of_BMDMs
Genes (799): A4GALT ABCB11 ABCG2 ACAN ACKR2 ACKR3 ACSL1 ADAM19 ADAM22 ADAMDEC1 ADAMTS1 ADAMTS19 ADAMTS5 ADGRD1 ADGRG5 ADORA3 ADRA1B ADTRP AGPAT1 AHR AIFM2 AK5 AKAP19 AKR1D1 ALAD ALDH1L2 ALDH3B1 ALDOB ALKAL2 ALOX5 ALS2CL ANGPT1 ANK3 ANKRD2 ANKRD50 ANKRD6 ANPEP ANTXR1 AOX1 APAF1 APCDD1 APCDD1L APOA1 APOBEC4 AQP9 ARC ARHGAP15 ARHGAP39 ARHGEF28 ARHGEF33 ARID5A ARL14 ARL4A ARMC9 ARPC1A ARSI ASMTL ASPN ATP2B2 AUTS2 B2M B3GNT7 BAALC BBOX1 BDKRB1 BEAN1 BECN1 BEND3 BEST4 BGLAP BLK BMERB1 BMP6 BMP8B BMPER BRICD5 BTBD19 C11orf52 C12orf75 C15orf62 C17orf67 C1QL1 C1QL2 C1QTNF4 C1QTNF6 C1QTNF8 C21orf91 C3 C6orf58 C7 CA13 CA9 CACNA2D2 CADPS CALHM6 CAMK2N1 CAMKK1 CASP7 CAVIN1 CCBE1 CCDC57 CCK CCL20 CCN1 CCN5 CCR7 CD28 CD3E CD40 CD44 CD79B CD9 CDCP1 CDH3 CDKN2A CDO1 CEBPD CEMIP CENPV CEP85 CFAP100 CFHR2 CHAD CHADL CHGA CHL1 CHLSN CIDEA CLDN1 CLEC3A CNGA1 CNMD CNTN4 COBLL1 COCH COL10A1 COL11A1 COL15A1 COL21A1 COL22A1 COL24A1 COL25A1 COL26A1 COL4A1 COL4A2 COL8A2 COL9A1 COL9A2 COL9A3 COMP COMTD1 CORO2A CPA2 CPAMD8 CPLX1 CPM CPNE7 CPNE9 CPQ CREM CRTAM CSF2RB CSF3 CSRNP1 CX3CL1 CXCL14 CXCL8 CYBRD1 CYP26B1 CYP27A1 CYP27C1 CYP8B1 CYSLTR2 CYSTM1 CYTIP CYTL1 DAB2 DENND4C DGAT2 DGKA DGKI DGLUCY DHRS3 DIRAS2 DLX5 DMD DNAJA1 DNASE1L3 DNER DRAM2 DRD3 DTNA DUSP1 DUSP15 DUSP8 DYNLRB2 DZANK1 EBF3 EBP ECE2 ECM2 EDA EDN1 EDNRA EFCAB10 EFEMP1 EFNA5 EGFL6 EGFL7 EGFR EGR1 ELF3 ELMO3 EMID1 ENC1 ENG ENGASE ENKUR ENPP1 ENPP2 ENPP3 ENTREP1 EOGT EPB41L4A EPB41L5 EPGN EPHA1 EPHA4 EPHX1 EPYC ESCO1 ETHE1 EVA1C EXTL1 F13A1 FABP4 FAH FAM110B FAM110D FAM131B FAM163B FAM181B FAM20A FAM78B FAM81A FANCB FAP FBLIM1 FBXL13 FBXL2 FCHO1 FEZ1 FGD4 FGFBP2 FGFR2 FGFR3 FGFRL1 FGL1 FGL2 FKBP1B FKBP5 FKBP6 FLRT3 FNDC1 FNDC4 FNDC5 FOS FOSL2 FOXI3 FOXK1 FOXO6 FRZB FST FYB1 FZD9 GABRA4 GABRD GAL3ST1 GALNT14 GALNTL6 GBP7 GCAT GCHFR GCOM1 GFPT1 GFPT2 GGT1 GGT5 GM2A GNAO1 GPATCH3 GPC4 GPR132 GPR141 GPR157 GPR158 GPR18 GRAMD2B GREM1 GRIN3A GRXCR2 GSDME GTSE1 GUCY1A2 GYPC H4C4 HAL HAO1 HAPLN1 HAS2 HAVCR1 HBEGF HCK HEBP1 HECW2 HELT HEMGN HEXA HEY1 HGF HIF1A HIPK2 HNRNPK HPGD HPS5 HPSE HS3ST5 HS6ST2 HSPA12B HSPA2 HSPB8 HTR1D HTR1E HTR7 HUNK HVCN1 ICA1 ID4 IDH3G IFNG IFNK IGFBP2 IL10 IL18BP IL19 IL1B IL1R2 IL20RA IL31RA IL4 INHBA INPPL1 INSC IPCEF1 IRF1 ISLR ITGA11 ITGA2 ITM2C ITPR3 IYD JAM2 JPH3 JUN KAZN KCNA3 KCNAB1 KCNK13 KCNMB1 KIAA1755 KIF11 KIF25 KIF9 KLF15 KLHL18 KMO KYNU LACC1 LAMA4 LAMA5 LAMB3 LAMC2 LAMP5 LANCL3 LARGE2 LAT2 LCAT LGALS2 LHFPL5 LIF LIMD2 LIN54 LMCD1 LMO7 LPAR4 LPAR5 LRAT LRP4 LRRC17 LRRC41 LRRC58 LRRTM2 LSAMP LTBP1 LTBP2 LY86 LYZ LZTFL1 MAL MAP1LC3C MAPK11 MAT1A MATCAP1 MATN1 MAZ MCF2L MDFI MDK MED12L MEF2B MEOX2 METTL27 MFAP2 MGLL MGP MICALL2 MINDY3 MINPP1 MKI67 MLKL MLPH MME MMP13 MMP23B MMP7 MMRN2 MND1 MORN2 MORN3 MOXD1 MPEG1 MPG MPP7 MPV17L2 MPZL2 MSMB MTHFS MYL1 MYL12A MYLK MYO9A MYOM3 NAA38 NANOS1 NAV3 NCF4 NCS1 NDNF NELL1 NEO1 NEURL1B NEXN NGEF NGFR NIBAN1 NIPAL1 NKX2-8 NLRC5 NOD1 NOG NOX3 NOXO1 NPDC1 NPNT NPY NR2F2 NR4A2 NR4A3 NRARP NRCAM NRK NRN1 OLFM3 OLFM4 ORAI1 OSR1 OTULIN P2RX7 P2RY12 P2RY13 P2RY8 P4HA3 PADI3 PALM PAM PAMR1 PANX1 PANX3 PAPSS2 PARD6B PARVA PAX6 PCDH9 PCOLCE2 PCP4 PCSK1 PCTP PDE4B PDE9A PDXK PDZD2 PDZRN3 PELI2 PER3 PFKFB2 PFKFB3 PGAP4 PGF PHACTR1 PHGDH PHOSPHO1 PHTF1 PHYHD1 PIM1 PIM3 PINLYP PKIA PLA2G4F PLCXD1 PLEKHM3 PLEKHN1 PLIN1 PLIN2 PLPP1 PLPP5 PLPPR1 PLPPR5 PLXNA4 PMEL PNPO PPIF PPP1R14C PPP1R3C PPP2R2C PRICKLE1 PRIMA1 PRIMPOL PRKCQ PRKG2 PRMT8 PRODH PRR16 PRR5L PRRG4 PRXL2A PSD3 PTGER4 PTGR2 PTN PTPN13 PTPN5 PTPN6 PTPRK PTPRM PTX3 PXYLP1 QTGAL RAB4A RALGPS1 RAMP3 RAPGEF4 RASD1 RASGEF1B RASL11B RBP4 RCAN2 RELT RET RFLNA RFLNB RGCC RGN RGS1 RGS3 RGS4 RGS7BP RGS9 RHOB RHOU RIMBP2 RNF2 ROPN1L RRAD RSAD2 RUFY4 RUSC2 RYBP S100A14 S100A8 S100B SALL3 SAMD9L SAMHD1 SAPCD2 SATB1 SBNO2 SBSPON SCARA5 SCD SCG3 SCNN1B SDC4 SDK2 SEC16B SELE SELENBP1 SELENOP SEMA3A SEMA3B SEMA3D SEMA6D SEPTIN4 SERPINF1 SERPING1 SERTM1 SESN3 SFRP2 SFRP4 SFXN1 SGCD SH3YL1 SHISA2 SHISA9 SHROOM3 SIAH2 SIX2 SKA1 SLAMF1 SLC12A2 SLC13A3 SLC1A6 SLC22A16 SLC25A37 SLC25A4 SLC27A6 SLC35G1 SLC38A3 SLC38A4 SLC39A14 SLC39A8 SLC44A3 SLC47A1 SLC60A1 SLC7A1 SLC7A5 SLC9A5 SLCO4A1 SLCO4C1 SLN SMG8 SMIM5 SNORC SNTA1 SNX10 SOCS1 SOCS3 SOCS7 SOD3 SORBS2 SORL1 SOX5 SOX9 SPON1 SPRY2 SRD5A2 SRGAP3 SSH2 ST3GAL5 ST3GAL6 ST6GALNAC2 ST8SIA6 STAMBPL1 STAP2 STC2 STEAP2 STEAP4 STK39 STMN1 STON1 STRBP STXBP4 SUSD4 SUSD5 SYDE2 SYNDIG1 SYT10 SYT8 SYTL4 TAGAP TAP2 TBC1D9 TBX10 TBX3 TBX6 TBXA2R TCF24 TCIM TDRP TENM4 TESC TFPI2 TGFBR1 TGM2 TGM4 THAP5 THBS2 THSD4 TINAGL1 TIPARP TM4SF19 TM6SF1 TMEM116 TMEM150C TMEM163 TMEM179 TMEM204 TMEM233 TMEM255B TMEM26 TMEM35A TMEM47 TMEM61 TMEM9 TMPRSS13 TMTC2 TNC TNFAIP3 TNFRSF18 TNFRSF19 TNFRSF1B TNFRSF25 TNFRSF6B TNFRSF9 TNFSF10 TNFSF11 TNFSF13B TNFSF4 TNIK TNIP2 TNIP3 TNNT3 TOM1L1 TP53TG5 TP63 TRAM1 TRANK1 TRIB1 TRPV4 TSC22D1 TSKU TSPEAR TUSC3 TVP23B TXK TXLNG UACA UCKL1 UGP2 UGT2A1 UGT8 UNC5C UPP1 UVRAG VAMP2 VAT1L VCAM1 VIP VSIG4 VSIR VTN VWA1 WDFY2 WFIKKN2 WHAMM WIPF3 WNK4 WNT16 WNT4 XKR5 XKR6 YDJC ZBTB14 ZDHHC4 ZFYVE28 ZMYND12 ZNF385B ZNF423 ZNF462 ZPLD1
